Gene lists read by software from the paper's tables and supplementary files (Rummagene). Names were converted to human gene symbols, whatever the organism studied; row order is not kept.

Genes (28): ADAMTS20, ANGPT1, AQP3, AQP7, BRINP1, CEP290, DBX2, GLI2, GTPBP4, IRS1, KCNJ2, KITLG, LARP4B, LEP, LRRC4C, MRPL30, NELL2, NYAP2, PADI3, PIK3C3, RSPO2, SND1, SORCS3, SOX9, TFCP2L1, TLR4, TMTC3, TRPC7
Column: 12917_2025_5040_MOESM1_ESM.docx-0-Abbreviation; 12917_2025_5040_MOESM2_ESM.xlsx-DAVID_Table-ID

Paper: PMC12659620
